Paper: PMC8678117
Gene lists read by software from the paper's tables and supplementary files (Rummagene). Names were converted to human gene symbols, whatever the organism studied; row order is not kept.

Column: DataSheet1.xlsx-STRING_Cluster-Unnamed_4
Caption: Click here for additional data file
Genes (40): GM2A, EFEMP2, CLU, APLP2, CLN5, CDH2, OMG, MFAP2, LRP2, SCG2, LAMP1, SEMA3F, NGFR, PLG, XYLT1, TF, CREG1, SPARCL1, VCAN, SERPINC1, DPP7, FRZB, COL1A1, PTPRZ1, NCAN, SERPINF2, PLXNB2, CHGA, PRKCSH, CPE, SCG3, PSAP, APOM, WIF1, CHGB, APOA4, DKK3, TPP1, COL2A1, SEMA4B
